Paper: PMC6003843
Gene lists read by software from the paper's tables and supplementary files (Rummagene). Names were converted to human gene symbols, whatever the organism studied; row order is not kept.

Column: v1.xml-Table_1-Gene
Genes (8): SLC4A1 HMOX1 SLC25A37 FASN AQP6 UBE2O C3 RSAD2

Column: v1.xml-Table_3-Gene
Genes (6): ETS1 VEGFA GCK BCL2 CP SDC3
